Paper: PMC3285665
Source: Rummagene, which extracts columns of genes from supplementary tables. Genes are given as human symbols even where the study used another organism, and not in the table's order.

Column: pone.0032096.s008.xls-Sheet1-Unnamed_0
Caption: LDA scores were enough to discriminate 60 cell lines in terms of cancer origin (**Table S2**)  LDA score function and coefficient of selected fluorescent probes. (XLS)  Click here for additional data file
Genes (20): C7 NUCLEOLIN MIEN1 PLAC8 TBL1XR1 POLR3H POLR3E CKLF C9 SUPT20H C2 C12orf57 C4A C3 C6 POLR3F BBS9 C5 CD82 POLR3G
